Paper: PMC5308632
Source: Rummagene, which extracts columns of genes from supplementary tables. Genes are given as human symbols even where the study used another organism, and not in the table's order.

Column: oncotarget-07-61000-s004.xlsx-EMTsuppTable3-Symbol
Caption: confirmed hits grouped by functional category. Full functional annotation and clustering is presented in **Supplementary Tables S3**
Genes (45): BEST3, SORBS2, MYOZ2, TNFRSF12A, FCGR2B, MAP3K7, TENT5C, SNAI2, CA7, PSMB4, GFI1, CCNF, LTBR, CALU, HMG20A, EIF1AD, YWHAG, HSPB7, VIM, ZNF750, RFLNA, RCOR3, MAP3K9, KRTAP12-3, KLF3, TRIP13, ETV2, NFKB1, TMEM106A, CEBPA, EDA2R, SSBP1, SNAI1, IRF2BP2, SNAI3, WBP2NL, PAX6, FAM81B, OTX2, SPOCK2, MAP3K11, ENKUR, FCGR1A, HOXC12, YWHAE

Column: oncotarget-07-61000-s003.xlsx-EMTHprelimS2-symbol_verified
Caption: re-screened in triplicate wells with freshly produced virus originating from sequence-verified expression vector clones (**Supplementary Table S2**)
Genes (189): TENT5C, ZNF185, MAGEB6, TNFRSF13B, USP4, GDE1, SLC37A3, PHLPP2, CLHC1, ARHGAP17, ACOT13, SNAI2, POTEA, CCDC112, RCOR3, COX20, YWHAE, PAX6, ENPP6, MAP4, HSPB7, TRIM44, HHLA2, FCGR2A, FKBP4, ZNF219, VAV2, DNAJC4, FCGR2B, FIGLA, FBXO44, IRF2BP2, HMG20A, ZIM3, DVL1, GPR87, MAP3K9, INHBA, SORBS2, GSG1, F5, HDAC7, VIM, F2R, TBCEL, YWHAH, NKX2-5, H4C3, DYRK2, TAF1B, IRX3, ZNF57, FAM135A, TM7SF2, MT1M, FAM153A, TOB1, HOXC12, USPL1, ADAMTS2, PCMTD1, HOXD11, H3C1, SMYD4, ZCCHC10, FHL3, CREG1, ARHGAP44, KLF3, NFKB1, DAG1, GFI1, LARP4B, COQ10B, MANF, NT5C, FDFT1, PAQR7, UBE2D3, TRIP13, BANP, MAP3K7, BEST3, ZFP36L1, RHOXF1, ARHGEF3, DENND4B, EIF1AD, EDA2R, TNFRSF12A, HLA-DMB, AIM2, SP6, PELO, NELFE, ELP3, FCGR1A, KRTAP12-3, MPEG1, CALU, SSTR5, CLDN1, ETV2, CRACR2A, ZNF436, PSMB4, CCDC102A, SNAI3, CACYBP, RNF39, ZNF148, CCNF, OTX1, TXNL1, UBE2K, ARL5B, TMEM106A, REDIC1, PIAS2, HMX1, EQTN, ANGEL2, MRE11, ATP6AP2, LTBR, LTF, SPDYE1, CEBPA, RSL24D1, MYOZ2, VOPP1, SELP, FAM81B, DMC1, TACC1, NLRP1, WBP2NL, PEX13, MCF2, AGK, ZGRF1, LPAR2, ACAD11, SLC35F2, PAX9, SNORC, CENPA, YWHAG, SSTR4, NOVA2, TRABD, CDH3, TRMT10C, CRADD, POU3F4, SPOCK2, RFLNA, SSBP1, ASIC4, MAP3K11, CA2, AREG, NR1D1, NELFCD, NCAN, SLC52A3, TLE1, ATP9B, TBL3, FAM91A1, QDPR, NCK1, R3HCC1L, ECH1, ENKUR, AVPI1, VIPAS39, ZNF750, MT1E, PAX7, SSRP1, SNAI1, RAD54L, CA7, SSC5D, SAP30, HOXD3, OTX2, CEBPE

Column: oncotarget-07-61000-s006.xlsx-EMTcorSPv-GENE1; oncotarget-07-61000-s006.xlsx-EMTcorSPv-GENE2
Caption: TCGA dataset by calculating the Spearman correlation coefficient for all gene pairs (Figure 5, **Supplementary Table S5**)
Genes (53): HMG20A, PAX6, HSPB7, CEBPA, TWIST1, ZEB1, FN1, SNAI3, FCGR1A, PSMB4, ETV2, KLF3, TUBA1A, CALU, NFKB1, GFI1, YWHAE, CDH2, TCF3, CDH1, YWHAG, ZNF750, FAM81B, HOXC12, IRF2BP2, TMEM106A, TNFRSF12A, OTX2, SNAI2, TCF4, RFLNA, SSBP1, RCOR3, MAP3K11, MAP3K9, SNAI1, MAP3K7, WBP2NL, CCNF, SOX9, ZEB2, CA7, BEST3, SORBS2, FCGR2B, LTBR, TRIP13, SPOCK2, TENT5C, VIM, EDA2R, MYOZ2, MYC
